Paper: PMC6823182
Source: Rummagene, which extracts columns of genes from supplementary tables. Genes are given as human symbols even where the study used another organism, and not in the table's order.

Column: fgene-10-01037.nxml--Codon_1
Caption: are the most frequently encoded amino acids, and Gln is the least frequent ( **Table 4**)  Codon usage of Postharmostomum commutatum mitochondrial protein-coding genesATAATGACTACCACAACGAATAACAAAAAGAGTAGCAGAAGGGTTGTCGTAGTGGCTGCCGCAGCGGATGACGAAGAGGGTGGCGGAGGGATTATC
Genes (16): AGA, AGT, ATM, DOCK11, GAA, GCA, GCG, GGCT, GGT1, GLS, GLYAT, GUCY2C, ITGA2B, MPG, QPCT, SERPINA1
